Gene lists read by software from the paper's tables and supplementary files (Rummagene). Names were converted to human gene symbols, whatever the organism studied; row order is not kept.

Genes (12): ACAA1, ALDOB, APOA2, APOB, CYP2C18, FBP2, GLUL, HKDC1, OTC, PDHA2, PLIN1, PYCR1
Column: pone.0346466.s005.pdf-1-Gene

Paper: PMC13580954
